Gene lists read by software from the paper's tables and supplementary files (Rummagene). Names were converted to human gene symbols, whatever the organism studied; row order is not kept.

Genes (5): ADGRL3 ANKFY1 CHRNA4 FGF1 POLR2A
Column: mp2015172a.nxml--Closest_gene_s
Caption: described to be linked with ADHD, that is, 4q, 5q, 11p, 17p and 20q.3 **Table 2**  Top 20 regions of association for endophenotype and SNP markers, chromosome position, allele and frequency, closest gene, P-values with and without FDR correctionLPHN3POLR2AFGF1CHRNA4SPNS3/SPNS2LOC391656/LOC100131441LOC100130152/KCNQ2ANKFY1

Paper: PMC4879118
